Source: Rummagene, which extracts columns of genes from supplementary tables. Genes are given as human symbols even where the study used another organism, and not in the table's order.

Genes (709): CCT3 AASDHPPT PLD3 OGFOD1 NOLC1 PSMD13 SEC61A1 USP9X LAMTOR4 USP14 KPNB1 KPNA2 FLNA TUBGCP3 TMEM59 PRKAR1A HUWE1 RPL27 HSPD1 WDR1 NRDC EIF2AK2 EXOSC10 RPS5 SRSF3 LRPPRC SEPTIN7 TRIP12 ARFGAP1 UBLCP1 MED24 NUF2 SLC12A9 DUSP3 LYPLA2 REPIN1 TNPO3 NAA40 PGD VAC14 GINS3 HSDL1 RPS27A EEF2 CFB RFC2 SUN2 LAS1L AKAP12 PSMB2 ANKZF1 HINT1 EIF4A3 CYFIP2 HNRNPA1 FADS1 TAMM41 CS PIP4K2C SEC13 AP1B1 MOCS2 POLR2B MCM5 EIF3B RPL18A RAB3GAP2 LETM1 CAD MSH2 UCHL3 MTOR MYO1C MFGE8 FSCN1 SERPINH1 HMGCS1 TRIM4 RFC5 SUPT16H MOV10 UGGT1 LGMN THG1L CHD4 CCAR2 NDUFS3 RPS24 GOLGB1 RPL15 PHB1 RIC8A ILF3 UCHL1 PSMB1 P4HA2 GPD2 PPP2R1A RRM1 LDHB SPR POLR3E TRMT61A RPL29 DHCR24 LRP1 SLC3A2 TBC1D4 COMMD5 GSTP1 PSMD1 HEATR5B KIF2A RCC2 DDOST DIP2C NUP133 ASCC3 CHID1 PNP NCKAP1 BUB3 MRPL21 LARP1 RRM2 PCBP2 PGRMC2 SSRP1 NIPSNAP1 SF3B6 RPS9 FKBP10 TRA2A EIF3F TARS1 TOM1L2 MSMO1 NAPG PPOX RAB7A EIF3I TCP1 SMC3 PRPF19 PAPSS1 SDAD1 PSMD2 LUC7L QTRT1 RPS4X RASA1 ZCCHC3 POLR2H GET3 NCAPD2 CYP8B1 UTP4 TWF1 MYH9 RPL9 AP2S1 IRAK1 NUS1 ALG14 DNAJA2 HNRNPA0 GUF1 EIF3H PGK1 ESD ANXA5 CBR1 NUTF2 SUPT6H CYB5B VAT1 TXNDC5 SLC39A7 TNPO1 DOCK7 DPM1 EEF1G RAP1GDS1 AURKB HNRNPU MAVS BDH2 DHX38 SBF1 HSF1 RACK1 RPN1 ATIC ELAC2 XPO5 HLTF INTS13 CNOT1 ZNHIT2 ATP5F1B MCM6 NTPCR ATXN10 FN3KRP HSPA9 IGSF3 MSTO1 COPG1 PSMA1 DHX15 CANX ARHGEF2 HSD17B10 RPS20 RUVBL2 DDX1 ATP5F1A PTGFRN MYBBP1A CDK1 COPE ADD1 SKA1 RPS15A IARS1 HS2ST1 RPS13 ERCC4 TFRC IPO4 BCS1L PFAS SNRNP200 RIPK2 RABL6 PDS5A ACADM PRPF8 PSMD12 BLVRA CCDC178 LDHA NXF1 EIF3E CAPN1 PLA2G4A PRDX3 SET CDK4 POLR3A SCFD1 PGRMC1 KDELR1 MIF SCAMP3 OSBPL9 UNC45A USP5 EIF5A KIF5B GNAI3 HSPA8 SMYD5 TJP1 PSMD8 DDX6 G6PD TMTC3 HPF1 TFIP11 PSME3 PRPS2 IPO9 MMACHC TCAF1 GRWD1 SEC23B PSAT1 CCDC134 RCC1 SF3B3 GSPT2 LYPLA1 GTF2H4 BAG6 CKB APEX1 LCP1 ABCD3 KAT2A BRIX1 DARS1 SDHA PRDX6 TRMU SMARCA4 CERS2 PHB2 CCT8 ZMPSTE24 PSMG4 ATP5ME TOMM40 USP10 OSBP POLDIP2 SYNCRIP FASN NIPBL STXBP4 IQGAP1 RPL28 TUFM PBDC1 NDUFS8 IPO7 TSN CPT2 MATR3 CLNS1A VCP DHX9 ETF1 GSKIP TEX264 DOCK11 CAND1 RABGGTB MTHFD1L SEC23A RPA2 CMSS1 PBRM1 DNAJC13 FLII ACTN4 UBE2L3 SMG1 LBR HPRT1 VARS1 CTBP1 MRPS2 TUT1 DDB1 ANAPC5 RPL24 BYSL ANXA6 GAA CDK7 PRKDC ISYNA1 MMGT1 PPME1 TTI2 EIF3L DNAJA1 OAT IPO5 HSP90AA1 PAFAH1B3 HACL1 DNAJB4 SMC4 DYNC1H1 LARS1 ADAR SDHC STK33 MCM2 NAP1L4 CLINT1 DNAJC7 PELO COPB1 RNPEP RPL12 ARID2 ZC3HC1 MRPL19 GANAB EIF3A ACAD11 MRE11 FANCI TPI1 CCDC116 ABCE1 TARS2 SIRAL1 PREP PLS3 WASHC3 TNPO2 VCPIP1 CDC73 TCF25 LCMT1 MCCC2 ANKRD13A PEPD PCBP1 HYOU1 RPS8 PLOD3 MPST GID8 PIN4 NSDHL B4GALT1 NDRG1 HNRNPA2B1 ADD3 KARS1 SLC16A1 RBBP7 DNAJB1 NUP85 MDH2 RBM3 ILF2 SSBP1 SGSH SEC24B DIS3 ORC5 EIF2A PCK2 SLC4A2 TRIM28 XRCC5 PHGDH SEH1L BANP PIK3C3 RPL5 PSMA7 YIPF3 PDIA3 MED12 SACM1L AP2B1 HELLS POLK NDRG3 CASP8 SEL1L COPZ1 ABCB7 SCD SLC1A5 NEDD8 ARL1 TKT SNRPA1 RARS1 VPS29 POLD1 MRPL53 TOR2A NUP107 DYNC2H1 MARS2 PSMD3 SHCBP1 PI4KA CYP51A1 RPL11 HNRNPH1 MTHFD1 BECN1 FIS1 UBR2 DIAPH1 PSMD14 HNRNPC KAT2B USO1 NAF1 PANK4 HADH IGF2R TMPO PCYOX1 RPS18 COTL1 NOP56 ADPGK SRCAP ACTR10 PSMA2 ATL2 CHEK1 CMAS AMDHD2 GOT1 ACAT2 NUP93 PSPH IRS4 AASS DHX57 CCNB1 PSMD7 AARS1 PABPC1 AP2A2 PSME4 RNH1 NAA15 CCT4 TPP1 STRN CDK2 CPTP ALDOA MTREX BOP1 VPS35 THOC2 UBP1 CDC23 CYB5R3 FASTKD4 WDR82 DDX17 ROCK1 TMED8 CHTF18 NADSYN1 DNAJB5 RPSA SKP1 USP24 PRKAG1 RNF123 RPN2 ADH5 NCBP1 RPS16 EML4 USP11 EARS2 PPM1G GFUS CCT5 AQR PCYOX1L LSM8 NARS1 SND1 TOP2A CSE1L HNRNPA3 SPTBN1 NUDCD3 RPL18 ALG3 SGTA DAGLB RAN NUP98 GCN1 HIBCH CCT2 C1QBP USP22 DDX5 CACYBP FBL TSC1 ECPAS AHSA1 ENO1 ALDH16A1 DNAJB11 EIF4E2 RPL6 ATG4C WDR6 AAAS LRBA GAPDH RPS10 PAFAH1B2 RPL19 MCM7 CTSD GLDC MAGED1 RPL13A COX20 NUDT1 UAP1 RRP1 MCM4 POLD2 AAR2 GEMIN5 TBL3 RPL7 PRDX2 HGS FDPS XPO1 TMEM102 ACP1 ATL3 BRCC3 SKIC2 SYMPK PRMT1 POLR1A TP53 RPS6KA1 HEATR1 AIFM1 GDAP1 CROT PTBP1 USP48 EIF4A1 POLR2L MOGS LANCL2 PPIA SUPV3L1 SEC16A NPM1 TLCD1 PRMT5 FERMT2 DCPS YWHAE CCT6A MED23 SNRNP70 TAOK2 GLMN AGL PGM1 USP7 SNRPE PPP1R8 PKM INTS3 GOT2 CDC42 SDF2L1 RPL4 LTA4H CLTC RPS3 HINT2 GNPAT SF3B1 COPA EIF3G G3BP1 UBA1 GTPBP1 ADSL WAPL HSP90AB1 ERBB2 ACLY PTPN11 SFPQ PSMB3 DDX39B RPL7A SETD3 FABP5 B3GALT6 CKS2 IDH1 HNRNPM UTP20 PRKCI SF3A1 EPRS1 BIRC6 IVD PA2G4 MRTO4 MROH2A ERO1A HAT1 CDC20 PPM1F LPCAT1 XRCC1 ABHD14B TMED9 SEC24A MCM3 NIPSNAP2 ACOT7 GART FLNB THOC1 TUBB P4HB WARS2 COPG2 EXOC5 TBL2 ATP5MK
Column: elife-58828-fig2-figsupp2-data1.xlsx-Sheet2-Unnamed_1
Caption: also Figure 2—figure supplement 1, Figure 2—figure supplement 2, Figure 2—source data 1 and **Figure 2—figure supplement 2—source data 1**  Related to Figure 2—figure supplement 2A; Ubiquitin remnant profiling of HEK293T cells treated with 0 µM emetine (UT) or 1.8 µM emetine (EL) for 15 min

Genes (2147): PRDX1 FASTKD4 TCERG1 HAT1 SUB1 TMPO NOL8 RTN4 AAAS OCRL ELOC TUBB MRPS5 ANP32E IRF2BP1 SRSF11 ILF2 SFT2D3 EXOSC4 HAX1 SNRPB2 PAFAH1B3 HDLBP GEMIN5 GOLGA3 MAP1S RPL7 SMARCC2 MACF1 BRIP1 FASN EIF3M GTSE1 IPO4 ATP6V1H XRCC1 CDC73 PYM1 NCOA5 CC2D1A FXR2 CAP1 RPS11 TOP1 PRMT5 NCLN SLIRP PRPF40A ATIC SLC25A11 MCCC1 GLUL EZR RFC5 SKA3 JMJD1C OTULIN TRMT112 VPS4B CHERP CACTIN MCM3 ARFGEF3 RTCB PRRC2A RPL17 LONP1 DIP2B CRKL NAA10 RPL22 CCT6A HMGCS1 MBD3 EIF6 MRPS9 NIPBL CCT5 YLPM1 GSPT1 SCAF1 NOC2L GOLGA5 TSLIG3A NUCLEOLIN WDHD1 RBBP7 APEH HNRNPAB MAP4 NUP88 RALBP1 ATP6V1B2 RFC3 HIP1R WDR18 DLG1 ALMS1 DDX28 ATP5PO RPL10A RBX1 CBR3 TP53RK VAPA EIF2AK2 RBM39 PRPF31 CCAR1 RPL21 KTI12 TBC1D15 RPL9 EWSR1 SERPINH1 PAF1 RETNLB ZBTB21 DYNC1H1 DCAF7 MRPS21 CNOT12 CBFB RNPEP UPF2 LSM14A ARID4B EPRS1 RPL27 ILK TUFM CIAO2B POLR1C U2AF1 JUN SNX1 ARID3A CIC STK4 RPSA POLD3 KMT2A PRKAR2A AP2B1 SEC61B DDX18 NCAPD2 GNB2 CHD4 CARMIL1 PC ALYREF COPZ1 DDX42 GSE1 PDXDC1 HEBP1 PHACTR4 MIF COQ8A KIFC1 FAR1 RPS15 POLDIP3 IDI1 MAP3K7 STAMBP CARS2 ABCE1 CNOT3 UCHL1 IFT74 H1-3 PDS5B GFPT1 PAK4 SEPTIN11 CAMSAP1 PDHB PRPS2 MRPL37 HLCS PDCD6IP MAP7 CRK PTPN11 AP1S2 ELAVL1 RALGAPB DNAJB1 SNAP23 GFM1 CHTOP MRPS35 FERMT2 PCF11 ATL2 GTF3C3 SDF4 MACO1 TAB2 SBNO1 RNF214 PRMT7 RPS8 DIMT1 TUBB2A YEATS2 CLSPN NSUN2 EIF4B RPN1 NOP14 ACIN1 SMC2 TECR USP8 PEX5 NUDCD3 AGL TOR1AIP1 STRAP GTF2A1 GDI2 RAD18 DIDO1 PHF3 RPL10 PUM1 CUL7 IGF2BP3 PDE12 EIF5B SNU13 CHMP2B RPL13 SH3PXD2B TSEN34 STK3 AURKB UTP6 RPA1 EHBP1 MCM2 SSB KIF4A SUPT16H NDUFS1 CDK12 PSMC6 PHAX PFAS SHMT2 RACGAP1 EIF3F EIF3D PCBP2 SMS TUBGCP6 CAD ACACB BOP1 AAK1 PPP1R10 POLR2C CCAR2 TBL1XR1 DST ADSL DOCK7 RAD21 CALU METTL2B RPS24 ZFYVE9 RPL24 PCCA LARP4 RIC8A EXOSC9 WDR82 LARP1B SLC1A5 IPO7 TCOF1 FTSJ3 PAPSS2 HNRNPA0 DCTN1 DNM1L FIP1L1 PDCD2 IARS1 PPFIA1 OXCT1 BAZ1A VARS1 DRG1 IMMT DDX56 MKI67 U2SURP RBM17 RBM8A SARS2 TOP2B PCCB POP1 RPLP2 GIT1 EIF2B3 NRBF2 HACD3 JPT1 SRPRB RPL30 DBNL CDC42 NAMPT CASP3 DCP1B ERAL1 ESYT1 MTHFD1L ZFYVE16 KYAT3 NSF KARS1 NDUFA2 ERC1 PRKAR1A BTF3L4 WASF2 IRAK1 SYAP1 TP53BP2 PRPF19 INF2 SCFD1 SRP54 SORD PDCD11 IDH2 MTREX AP2A1 XPO5 POLR2A RPL13A STEEP1 SRRT EPS15L1 REPIN1 AFTPH AKAP1 SRP9 PAICS DHX9 VCPIP1 BLVRA MTDH KIF14 HNRNPR MRPL4 POLD1 WDR77 RTF2 NOP56 TUBA1C OFD1 SNX5 RTRAF EIF3J HECTD3 DSTN FARSB LRRC40 UQCRC1 FRG1 RCN1 CSNK2B TARDBP HNRNPUL2 CPSF1 LIMD2 DGCR8 SNRPA1 SIN3B MRPL15 LUC7L2 KIF26A EBNA1BP2 STIP1 NOP2 RRP1B TMCO1 OAT NOL9 SMARCC1 BAG2 SFPQ RPP30 THOC2 FXR1 STUB1 CBS MEPCE MCMBP POLR3A SNX18 RNASEH2A DVL2 CHD1 CDK1 ZNF512B CSRP2 TRA2B MAP9 ATP6V1A POP7 MPG TALDO1 SAFB TACC1 HMG20A PLRG1 SART3 SH3GL1 SCAMP3 ARHGEF1 OGA PHC1 PNN OSBPL6 ACTR2 SCML2 RPAP3 UPF1 ILKAP HNRNPM SNAPIN ARPIN SUZ12 ACTN4 TACC2 SNX27 INPPL1 NAP1L1 TTK YTHDF1 HSP90AA1 RBBP4 GTF3C1 HELLS URI1 RPS21 CCT7 NAV1 SLK NUCKS1 UPF3B HEATR1 ANKHD1 SFXN1 LRRC41 RDH13 ILF3 DIAPH1 CEP170 SMCHD1 SH3KBP1 BANF1 U2AF2 RPS12 CLPX MCM7 MRPL43 APEX1 SPEN DDX50 CTNND1 MACROH2A1 BICD2 KPNA3 CHAF1A RPAP1 TMEM263 PABPC1 CLNS1A FARSA GPALPP1 TAGLN2 TPP2 PRPF4 SHPK EIF3I LARS1 SPAG9 PDCD5 NUP153 RPL31 ERP44 ZBTB33 TOP2A DUS3L CASP7 VAPB CCDC8 LARP1 ACP1 IDH3B PLK1 PKN2 PKN1 NEDD8 MCRIP2 C1orf35 PAPSS1 TIPRL NCAPD3 SARNP SNRNP200 PSMA5 RPL5 USP10 SNTB2 EMD CCNT1 TST FABP5 QTRT2 PDLIM1 CORO7 TWF1 YBX3 SF3B1 AARSD1 RPL7A ZYX RCN2 SF3B6 STAT1 KIAA1671 SAE1 P4HA1 ZGPAT SDHA BRIX1 PHB1 MAP7D3 RPL35 TXNDC17 RCC1 RPL8 PRDX3 AFF4 NT5DC1 RSRC2 ABT1 EIF4A2 SRRM1 PRPF6 NME3 RHOA CWF19L1 PLEKHA5 RPL15 EIF4A1 G3BP2 MDH2 FLII PSMC3 MAT2B EPB41 ZNF687 N4BP1 COPA TTF2 TACO1 SRSF9 PPP1CB HDAC2 FSIP2 CCDC124 HSD17B10 CTBP2 CPSF2 IQGAP1 MRPS2 UCK2 RAB11FIP1 NOAZFP ATP5MF TOMM34 KIF21A RFX1 METTL3 EP400 GPHN MRE11 RFC4 RAB34 SNAP29 EIF2A ZFR MYH9 GNL3L BRD4 ASPSCR1 ARHGAP35 ESYT2 PYCR2 DNMT1 SLC4A1AP ADRM1 METAP2 STRN4 RRS1 SRSF2 RBM3 RPS23 DDX27 CENPT SON LAS1L MIDEAS R3HCC1L DNAJA2 FKBP5 SF3A3 GPN1 PWP2 KIF5B STK26 PIH1D1 ARID3B ESS2 EIF2S2 ATRX METAP1 CIZ1 PPIG ADD1 NOL6 ABI1 ESF1 KIF2C XAB2 PCNA CNBP MTR POGZ VPS26A AHNAK CCDC43 DLD CFDP1 RPS10 DHX29 PTPN13 SNX2 HBS1L NBN HNRNPD ATAD1 RUFY1 SEC13 SH3GLB2 EHD4 ANXA11 MRPL39 THEM6 TRIP13 NDUFS8 HK2 SEC23B ZMYND8 CPNE1 ABLIM1 COPG1 NDUFS3 DDX47 ABRAXAS2 VDAC1 ANK3 ACLY PDAP1 CBX5 SPTAN1 SMARCA4 PHGDH RABEP1 RRBP1 ERBIN RFC2 ARHGEF12 IDH3G SRSF7 MAP7D2 SRRM2 NOP16 LSM14B PUS7 MFAP1 COX5B TFDP1 TNRC6B COTL1 AGFG1 TEX264 PIP4K2A NCOA7 TRMT10C NCKAP1 NKAP EYA3 MLF2 GADD45GIP1 SEPTIN9 SMC4 PRPF8 MAK16 HCFC1 RBMX KLC2 NOC3L CEP170B NOL7 PES1 RNF2 SRFBP1 LIG3 CD2BP2 RPS29 ABCF2 ITCH PUF60 SUPT5H COMT DNAJB11 RNGTT PSMC2 MLH1 TSPYL1 SLC16A1 PUS1 LSM12 MMUT SUGP1 SRPRA SLC25A6 CAMSAP3 RRP15 KPNA1 SMG9 LDHB AFG3L2 MYO6 NPLOC4 ELF2 CCT4 DPYSL5 CIAPIN1 USP9X COPS2 ALDH5A1 EMSY KDM1A KHSRP TMX1 ATF7IP ACAT1 PGP ARFGAP1 KHDRBS1 THUMPD1 AP1M1 RBM4 DNAJA1 IDH1 NAT10 CSDE1 NUDC ARHGAP17 SIN3A DDX10 ANKRD17 EXOC2 SCAPER CLTA CSNK2A2 RAPH1 RCC2 DHX38 FNBP4 CORO1C OPA1 ELAC2 RAB3GAP2 MAP7D1 PPIH ARHGDIA GBF1 CYC1 CNDP2 SCRIB ZNF280C RPS25 SGF29 UBA1 USP5 AVEN HTATSF1 FECH EML1 RBM26 NEK9 CMBL C1QBP CDK2 MYL6 OSGEP GATAD2B MCM4 IGF2BP2 BOLA2 GNL2 BCAS2 PRRC2C EIF2S1 ACACA EPB41L3 TACC3 FKBP15 ZSCAN18 KIFBP PAM16 NASP RPS2 SEPTIN2 TANGO6 EIF2B1 FUBP3 PFDN6 SRSF1 PLCG1 DNAAF5 CAPZA2 MAPRE2 SMARCE1 TAF7 RPL18A TES RNF40 KRI1 CAND1 HGH1 COIL PPM1F ELOB TUBGCP2 KPNA2 CCP110 SRP14 PSMD7 FHOD1 ADNP SIRT1 SRPK2 YARS2 SKIC3 HSP90AB1 HSDL2 CTR9 GTF2I SF1 DYNC1I2 RAB21 TXLNA PRPF38A SYNRG SCO2 BPHL HECTD1 CWC15 HSPH1 EEF2 VPS4A DIS3 CNN3 MCM10 MTUS1 CLASP2 LRPPRC ZZZ3 MTA2 DERA NAXE RPS9 GKAP1 TP53 HNRNPDL DAP3 LSM3 EIF3H TADA3 XRN2 ACSL3 KDM3B ATAD3A RANBP2 TANC1 NUP107 AK6 MAX SF3A1 MSH2 ZW10 ARHGEF18 EML4 EGLN1 LIN54 PFKM RPL26 RAPGEF6 HIF1AN PCK2 PTPN1 NUP214 MIPEP CMAS UFD1 ERCC6L EIF4A3 RBM42 THOC6 BCAT1 UCHL3 UBA2 MCAT RPS6 ASPH WNK1 TCP1 SALL2 CLINT1 VTA1 SCRN1 ACO2 CD2AP PGRMC1 DDOST SHMT1 RTF1 TOPBP1 RPS17 RHOT2 TXNDC9 GRWD1 GCN1 MRPL47 EIF3K GALNT2 CUX1 IPO9 PGRMC2 USP16 UTP18 RBM22 ARHGEF2 YTHDF2 DNAJA3 PABPN1 HIBCH PDLIM5 GMFB DNAJC7 MORF4L1 OGT PGD USP48 LLGL1 SELENOO DDB1 DHRS4 GTF3C5 CEP131 RBBP6 COX4I1 PML KPNA6 MORC2 NONO PRKDC TAF6 CLIC1 SRSF6 GYS1 PDXP ENAH GPATCH1 DDX20 PPP4R3A RB1 SF3B3 UNK DARS1 TOX4 TSC2 RPL29 GTPBP4 ALDH7A1 H1-2 CKAP5 SSR4 CELF1 RPL19 MRPS18B PDIA3 ALDH18A1 RIOK2 YWHAH ASCC3 RRP1 AKR1B1 AIMP1 USP7 MSH3 PDRG1 FAM50A TBC1D10B KIF23 LPP ALDH1B1 WDR70 PPP4C WWOX NUBP2 TXLNG KPNB1 WDR43 CPSF4 GTF2F1 ZNF598 ATE1 TSLIG3B ATP5MG DSP TBL3 PSMD4 MAP4K4 MRPS31 IARS2 SUGP2 CSK ATP2B1 KIF1A H4C1 PRP4K GTF2E1 SAP130 AHNAK2 PAK2 PLAA TTLL12 PKP2 TDRD3 NUP205 EEF1G PPP6R1 COPE CUL4B GAN RUVBL2 PGAM5 EP300 RARS1 CFL1 PRDX2 SS18 GPATCH4 RPS27L GPI RPL4 CHAMP1 PELO ZNF622 RPS4X SAMHD1 HSPA4 PPM1G BACC1 RDH14 GLRX3 MTMR6 MRI1 RPL18 KRT18 ELP4 DDX41 RNF113A UBL5 PPIL4 MRPS23 XRCC6 QNG1 UIMC1 ADD3 PSMD2 PSMD14 ZNF326 KCTD12 POLR2I BLTP3B BYSL GMPS STT3B REPS1 RAI14 PARP1 RPL37 AP2M1 UQCRC2 APPL1 MGA BCKDHA FDPS SUPT6H SSU72 MCRIP1 SPART YARS1 APC PITRM1 GSK3A ABR RAE1 STXBP1 MAT2A MRPL50 TJP2 SAFB2 PPME1 JUP EDC4 ACTB HEATR3 TRIM9 GPRIN1 EIF3B MAP1A PSMC1 RBM14 TRIP6 ZBTB9 PMM2 TAF15 TRIP4 TARS2 TUBB4A YWHAG HNRNPF TSR1 CAPN2 LUC7L3 PALD1 CRABP2 NARS1 LRBA ZCCHC8 IGBP1 AFDN SNX6 FLOT1 TNIP1 FOXK2 DCP1A SF3B5 HNRNPU TPX2 FAU ZNF281 ABCF3 TWF2 FKBP3 IK DPH2 CNP SMC3 CARM1 PA2G4 RIF1 XPO1 SLAIN2 CPSF7 PSMA1 MRPL12 TRAFD1 ADAR NMT1 RAD50 PLEKHA1 ECHS1 SNRNP70 SYNJ2 GMDS RPL6 OGFOD1 SEC22B OXA1L H2BC11 EXOSC8 PRCC HAUS1 TRIM24 ECD CYFIP1 HADHA HNRNPH2 RBM15 HNRNPH3 COPG2 RABGGTB CDK9 HNRNPA3 GTF3C4 AP3S1 XRN1 KNSTRN TXNL1 PFDN2 POLR1D DLG5 PDCD2L PRPSAP2 DENND4C SNRNP40 RPL36A POLR1A SNRPE CBLL1 TUBB4B CHD8 RPS27 KLC4 TRAP1 LEMD3 NUDT5 DVL3 NCBP2 CACYBP ASCC1 TRIM28 ARPC2 C11orf98 HNRNPL DRG2 DSG2 GATD3 LTA4H BOD1L1 ZC3H4 YTHDC2 TARS1 SREK1 MYH10 SQSTM1 CARS1 UMPS SEC23IP MRPL45 CCT2 GTF2F2 HSPA9 AKR1A1 PHIP DLAT SNRPF TNIK MTMR1 TRUB1 NEK4 EFHD2 FAF2 DPYSL4 PHF5A PXN EDRF1 MYO1B DDX1 HSD17B12 SLC25A10 LARP7 UHRF1 MATR3 SMU1 ANAPC1 P4HB TIMM50 ENO1 NEDD1 SLC3A2 TAB1 SNW1 TMX3 RPL36 DIAPH3 ARID1A ETFA BMS1 PSMD1 ATP2A2 SPDL1 ATP6V1E1 HSPA8 DCTN4 SDHB PCNT STRN SRSF3 RBMS1 EDC3 AKAP8 NAP1L4 COPB2 HDAC1 MMGT1 HAUS8 ALDH6A1 VDAC2 NUP93 ARPC4 NCOR1 CAPZA1 CAMSAP2 TKT NUP62 PTBP1 AP3M1 MCCC2 EIF5 EXOC4 TBC1D4 AGPS TUBGCP3 SUPV3L1 RSL1D1 LBR WDR1 RPS16 EIF2B5 KIF5C SRP19 CRACD DDX54 UBAP2L CALD1 SEH1L ERH ALDH1A2 RPL12 RPL11 FEN1 CPSF3 BCKDK WIPI2 PPP4R1 PRDX6 RPN2 SUCLA2 THTPA LTV1 RBM10 ASS1 TSFM PSMD9 TRA2A KIF2A RPUSD2 NUDT21 RANGAP1 DNAJC8 H2AC21 IDH3A PSMG1 PGK1 UBR5 OSBPL3 EIF2B4 PSIP1 SNRPD3 PSMC5 NDRG1 FLNB ATXN2 MICAL3 PPP2R1A RPL3 GRHPR PFN1 KNTC1 FBL AGK ASNS NELFE CHEK1 WIZ H1-4 ACADSB TRAF2 IDE POLR3D AGTPBP1 HIVEP1 SPECC1 CHMP4B MCM6 DDX24 NACA PDHA1 PPHLN1 DNMBP ALDOA TLN1 GIGYF2 UBXN1 CKAP4 GTF2E2 ZHX3 NDUFA5 DNAJB12 HSPA12A TRIM56 SNX9 EEF1E1 GNAS LRRC47 FHL1 PCM1 IMPA1 CBR1 TUBB8 G6PD CRNKL1 HDGFL2 SAP30BP SNRPA DOCK11 SART1 PPP1CC HSPA5 MAP4K5 SNRPD2 RPS15A PRKAR2B ARHGAP21 CYB5R3 MED1 SERBP1 RACK1 SEC24C GLS ARHGEF7 GAPDH RO60 SMC1A NUMA1 HNRNPH1 CORO1B PACSIN2 TBC1D5 COPB1 TPD52 UNC45A HAUS6 RPS3A NTPCR SURF6 RPL32 NOLC1 SEC24B RAB7A NFS1 YES1 LEO1 HDDC2 NOB1 MSH6 NDUFA10 HNRNPK H1-10 SCAF4 PAPOLA TMED10 FAM107B PGM1 PDCD6 NFXL1 SLC25A3 ANKLE2 ATAD3B ZRANB2 PALM2AKAP2 WASHC2C TFAM CPVL DDAH1 RHOG EDF1 CDV3 SEC23A MAP2K7 GATAD2A SRSF10 DDI2 ANO8 PAXBP1 CRLF3 ITSN1 SACK1D YWHAB PARD3 TRIM25 NOP53 PKM EEF1B2 ZC3H15 UTP4 CLTC HSPD1 MPST TXNRD1 EIF4H HGS MAD1L1 NEFL DDX17 FAM120A FKBP8 THOC3 SKA1 ZC3HAV1 SETD1A HP1BP3 SENP3 LETM1 NUP50 AKR7A2 DDX51 QTRT1 AAGAB GTPBP1 CBX3 GLA GRK2 HUWE1 TRAPPC8 EIF4E RPS20 OTUB1 FAM32A UBE2M PNISR SEC31A LIG1 AIFM1 ACTR10 FSCN1 MRPS22 FUS HADHB TLE1 SEC16A IFRD1 FAHD1 COG1 ALDH3A2 CLUH ZC3H14 SLC25A1 TTN GALK1 SSRP1 FKBP4 SHTN1 MRTO4 PABPC4 NAA30 POLD2 MRPL16 NPM1 TRMT1 RPL38 NUDT19 MAP1B COA3 NOPCHAP1 MAP2K3 PARK7 NDC1 DIP2A STAU1 PTPN2 RANBP1 PFKL ATP5F1C SMN1 MAP2K2 TPD52L2 SMAD2 NACC1 TLE3 G3BP1 OSBPL9 GBX2 MYO1C LMCD1 RPS13 TOMM22 PNP AUP1 HK1 BUB3 PDLIM7 EXOSC1 ACAA2 STXBP3 SRM RBM33 ARIH1 HIGD1A CTU1 CHAF1B FLNA LZTFL1 SCIN HMGXB4 ACBD3 BCLAF1 TRIR BRAP DMAP1 CAPN1 CDC37 SRP72 SCYL2 ANKS1A KIAA1143 ANXA6 AIP SND1 HADH STOML2 YWHAZ AARS1 THUMPD3 PTGES3 STMN1 ARIH2 MYO1D SUPT4H1 DDX39A RNH1 HSD17B4 LASP1 CENPV SUCLG2 SUCLG1 LRCH2 SUGT1 GNL3 POLR3E RAB11FIP5 SLC7A5 ARFGAP2 DPYSL3 SSBP1 RPS18 DCTN2 INTS12 RPRD1B NHLRC2 USP11 TFIP11 EIF4G2 CEP43 CTTN POLA1 PTK2 CORO1A TNRC6A APRT GLDC RPS3 SLC12A2 CMSS1 ZNF318 HSPA14 UBE2O CNOT2 SLC25A5 ZC3H11A EIF4E2 ARL6IP4 FDXR PDS5A RNPS1 UTRN ZMYM4 ACSL4 HPRT1 ZFP91 BCCIP SF3A2 TBCB SRSF5 ALDH2 MAGED2 HDHD5 TRIP11 AHSA1 PSMD11 PLIN3 SDAD1 PPP1R8 GPKOW SPATS2 PLS3 DHX30 RECQL CAST MTPAP PRIM2 WBP11 OSBPL8 MARK3 RPS7 RBM28 NUP98 MTA1 TJP1 QRICH1 PSMD10 EIF2D RBM27 SPTLC1 ATP5F1A SYNJ1 RUVBL1 NDUFA9 KTN1 SF3B2 WRNIP1 NAA50 DHX15 POLR2B DBT GANAB NAE1 TMEM209 OSBPL11 CIP2A PPAN EFTUD2 MRPS14 MAPRE1 RELA EIF4G1 TBC1D2B ARGLU1 PHF6 PEX14 INTS7 PPM1H MRPS26 PSMC4 LIMD1 CKB CCDC47 EPS15 CNOT1 GPATCH8 ISY1 USP15 KATNB1 DHX16 SRP68 RSBN1L SEPHS1 RSL24D1 CSTF2T PGM3 VPS33B SPTBN1 RAN BTAF1 YWHAE WARS1 PRPS1 UBTF TMF1 PHF8 GPT2 RPL27A SLU7 ATP1A1 PGLS PPIE GMPPA RPS5 KAT8 RPL34 RBM34 GAPVD1 PPP1R12A TMX2 RBM25 PPP1CA HAUS3 ALDH16A1 NUP42 RPP25L DHX40 TUT4 NOP58 BCAP31 TUBB3 PPID ANLN KIF15 LDHA MAPT STRN3 DPYSL2 SLTM CSTF1 DHRS7B SLC25A13 PREB MSANTD2 LRRFIP1 NAA15 CIRBP RPL7L1 GMPPB RASSF7 LSM4 CTTNBP2NL DPF2 BUB1B CANX AHCYL1 PDIA6 EXOSC10 IGF2BP1 LYAR SWAP70 PMPCA THRAP3 VCP BABAM1 YTHDC1 HSP90B1 EPPK1 LUZP1 ATG2B ETFB MRPL3 ESD TBCE DDX6 RRM1 UFL1 EIF3G GOLGB1 SMARCA5 PCNP SPECC1L NANS ORC2 PI4KB ATXN2L ABL2 NOSIP NSFL1C ACADM PPP2R5D TESK2 SCOC NUFIP2 LARP4B MEAK7 C8orf33 PRRC2B RPL35A RNF20 CAPZB CTPS1 TRMT1L CUL1 HSPB1 SEPTIN7 CCDC25 RPL23 DDX21 GNB1 KIF11 TIAL1 RANBP3 AP3D1 ELOA POLR2E SFSWAP IFIT5 HMGA1 DAZAP1 GART DICER1 UCHL5 CDC5L EIF4ENIF1 PSMD3 PPIL1 MRPS7 LLPH AAR2 ADSS2 PMPCB DDX46 RRP12 CBX1 AKAP12 ATXN3 STAU2 LMNB1 YBX1 PPA1 NUP155 YWHAQ ARPC3 CIAO1 LIMCH1 LIMA1 WDR36 MASTL SKIC2 XIAP EEF1D RPL14 MRPL17 WAPL INA PEG10 MRPL53 AIMP2 RANBP10 RALY ARPC1A RPF2 RPS19 CHMP5 CDK5 SLC4A7 MRPL49 PDLIM3 LYPLA2 ATP5PD RPL23A CPSF6 ATP5F1B SPAG5 ARPC1B PRPF3 EIF4G3 KRR1 RAVER1 RIOK1 SRPK1 RPS14 HAUS4 LAP3 MOB4 DEK NELFB TRIP12 WDR26 UGDH NCAPH ARCN1 USP14 EIF3A DPY30 HNRNPC C1orf198 CLIC4 MICALL1 UBAP2 NXF1 KRT6B TTC28 LMNA PANK4 WDR62 ZC3H18 CAPRIN1 NOP10 NKRF GSTO1 VIM NVL GCLM UBR4 EXOSC3 AHCY LONRF2 TUBB2B MIA3 PSPC1 KMT2B CLIP1 DLGAP5 ACTR3 CNN2 IRS4 ACTR1A UQCRQ MRPL28 ZCCHC3 BTF3 SYNCRIP DDX23 POLR1B MRPL11 CCDC22 CTNNBL1 MUC16 TUBB6 INTS3 HNRNPA2B1 DNAJC19 MBNL1 STK38 NPM3 ROCK1 CCT8 PPIL3 BPTF PRKRA PCBP1 HAUS5 USO1 TPI1 STAT3 VPS35 IVD MYBBP1A PSMD12 HINT1 SMG8 RPL28 MDC1 PSME3 FMR1 SBDS PYCR1 PHPT1 RFC1 MRTFB ITPA TIMM44 ACOT7 CDC123 PYCR3 EIF3L CCDC85C PPIL2 AARS2 RTCA ACAT2 WDR44 PFKP DYNC1LI1 EPB41L2 LRWD1 MTHFD1 PATL1 CCT3 RPLP1 CMPK1 PSMF1 MLLT11 XRCC5 TRIM65 HNRNPUL1 CEP55 RPRD2 TFCP2 FUBP1 TPR AK4 CCDC86 CCDC50 MCM5 ZNF638 ANK2 DDX19A PIN1 ALKBH5 CSTF2 BNIP1 CLASP1 ARHGEF10 KIAA1217 RABL6 UROD DKC1 DDX5 VCL MSI2 HMMR TRMT61A SSR3 DBN1 EIF3E SNRPD1 GRSF1 PHB2 DYNC1LI2 CPNE3 WASL PPIA TMOD3 ABCF1 ALDH9A1 LRRC59 NSRP1 PALLD DDX39B GLYR1 DARS2 LMNB2 NUP133 CSE1L KLC1 CKAP2 GATA4 BCR KNOP1
Column: elife-58828-fig5-data2.xlsx-Sheet2-Unnamed_1
Caption: known BioID contaminants. See also Figure 5—figure supplement 1, Figure 5—source data 1, and **Figure 5—source data 2**  Related to Figure 5B and Figure 5—figure supplement 1B–1C; BioID analyses of BirA*-EDF1 with or without doxycycline induction for 16 hr

Paper: PMC7486125
